Paper: PMC10897191
Source: Rummagene, which extracts columns of genes from supplementary tables. Genes are given as human symbols even where the study used another organism, and not in the table's order.

Column: 44319_2023_27_MOESM2_ESM.xlsx-Gene_Table-Unnamed_3; 44319_2023_27_MOESM2_ESM.xlsx-Average_Ct-Symbol; 44319_2023_27_MOESM2_ESM.xlsx-Average_Delta_Ct-Symbol; 44319_2023_27_MOESM2_ESM.xlsx-2_-Avg_Delta_Ct-Symbol; 44319_2023_27_MOESM2_ESM.xlsx-Fold_Change-Symbol
Genes (89): SREBF1 HPRT1 HSPA4 HERPUD1 GANAB MAPK9 SREBF2 NPLOC4 EIF2AK3 CREB3L3 DDIT3 GAPDH MAPK10 INSIG1 DERL2 MAPK8 PRKCSH OS9 BAX USP14 NUCB1 ATF4 CALR DNAJB9 TCP1 ERO1A RNF5 MBTPS1 CEBPB INSIG2 EDEM3 UBXN4 SELENOS GANC CANX UGGT1 HSPA2 SCAP SERP1 ATXN3 HTRA2 HSPA5 RPLP0 ACTB ERN1 CREB3 SEL1L UFD1 UGGT2 VCP PPP1R15A SIL1 UBE2G2 ERP44 ATF6 SYVN1 UBE2J2 PFDN5 XBP1 MANF ERN2 SEC62 EDEM1 HTRA4 PDIA3 PFDN2 ATF6B MBTPS2 AMFR SEC63 ERO1B EIF2A HSPA1L DNAJC3 RPN1 B2M DERL1 CCT4 PPIA HSPH1 CCT7 DNAJB2 TOR1A FBXO6 DNAJC4 HSPA4L RNF139 HSPA1B DNAJC10

Column: 44319_2023_27_MOESM2_ESM.xlsx-Heat_Map_values_log2FC-Unnamed_0
Genes (84): PPP1R15A ERN2 DERL2 EIF2A SREBF2 UGGT2 SYVN1 XBP1 MANF DNAJC4 PPIA OS9 GANC CALR EDEM1 CCT4 ERN1 CANX MAPK10 GANAB HTRA2 UGGT1 TCP1 RNF139 ATXN3 DNAJC10 DNAJC3 SERP1 SEL1L SIL1 HERPUD1 ERO1A HSPA5 TOR1A NPLOC4 DNAJB9 SCAP HSPA4 UBE2G2 RPN1 VCP PFDN5 CEBPB HSPH1 HSPA4L PRKCSH ATF6B MBTPS2 INSIG1 ERP44 EDEM3 INSIG2 EIF2AK3 HTRA4 MAPK9 HSPA1B HSPA1L CCT7 MBTPS1 FBXO6 DERL1 DNAJB2 SEC62 SEC63 PDIA3 HSPA2 RNF5 PFDN2 UBXN4 ATF4 SELENOS ATF6 USP14 SREBF1 DDIT3 NUCB1 AMFR CREB3 MAPK8 CREB3L3 UBE2J2 UFD1 ERO1B BAX
